Paper: PMC6305990
Source: Rummagene, which extracts columns of genes from supplementary tables. Genes are given as human symbols even where the study used another organism, and not in the table's order.

Column: Table_6.XLSX-Supplementary_Table_S2-Unnamed_10
Caption: genes and eight compound heterozygous mutations in three genes, were observed (Supplementary Tables S5, **S6**)  Click here for additional data file
Genes (16): APC, CR1, ENOSF1, EPHB1, EXT2, FGFR4, GUCY2F, MAGEC3, MET, MUC4, POLD1, RAD54L, RBM3, SDHC, SUPT20HL1, WAS
